Paper: PMC3172243
Gene lists read by software from the paper's tables and supplementary files (Rummagene). Names were converted to human gene symbols, whatever the organism studied; row order is not kept.

Column: pone.0024595.s007.docx-0-NAME
Caption: **Table S3**  Antibodies used in this study. (DOCX)  Click here for additional data file
Genes (114): CLIC5 GNG4 RIPPLY3 PCSK9 INHBB KRT17 ITGB8 CDH15 EDN2 DACT2 SCD ACSS1 PDE1C EFNB3 TRIB2 HEYL PLA2G4C OLFML2A TFF1 NEURL3 YPEL4 IL6R VNN1 BAIAP2L2 GNG7 CD52 PDE9A SLC8A2 SMAD9 DNAH10 CCL3 IL1R2 BMX SRCIN1 IL7R DACT3 HSPA6 SNAI1 MED18 EGR1 TCN1 NPPB PLIN5 ELAPOR1 CEACAM1 EBI3 ACVRL1 BMP4 PACSIN1 DNAJA4 L1CAM LYPD1 CXCL11 ITIH3 TBC1D10C KLK10 EEF1A2 GNGT2 GREB1 RASGEF1A SLC16A12 C1S QPRT JUNB GALNT16 ADAMTS1 S100A2 IL1A EVL KIRREL2 C2CD4C SOCS2 LAMA1 JAK3 RHBDL3 GGT7 TMT1A NOD2 PDZK1IP1 FUOM CRCT1 CHRDL2 TMEM40 TDRD10 SERPINB5 IL1B IL2RB NEURL1 TMPRSS3 RASSF2 PFKFB3 TNFRSF9 LRG1 GBP5 PRSS38 DOK7 ZBTB32 IFFO1 CCL5 STAT4 PTPRU NDP C3 RSAD2 LCN2 SYNPO2L GPD1 SLCO4A1 ABAT SOX4 BDKRB1 LMTK1 LGALS12 TAS2R60

Column: pone.0024595.s008.docx-0-Gene_miR
Caption: **Table S4**  Primers and probes used in this study. (DOCX)  Click here for additional data file
Genes (9): SOX4 SLC8A2 GNG4 DACT3 CD52 GAPDH SRCIN1 LMTK1 CARNS1
